Gene lists read by software from the paper's tables and supplementary files (Rummagene). Names were converted to human gene symbols, whatever the organism studied; row order is not kept.

Genes (6): BRD9, EGFR, IRAK4, AR, BTK, STAT3
Column: fchem-11-1098331.nxml--Target
Caption: targets have emerged to develop clinical degraders of PROTACs, such as BRD9 and IRAK4 (**Table 1**)  PROTAC degraders in clinical developmentARERBCL-XLBRD9IRAK4STAT3BTKEGFRL858RTRK

Paper: PMC9886873
